Paper: PMC9405865
Gene lists read by software from the paper's tables and supplementary files (Rummagene). Names were converted to human gene symbols, whatever the organism studied; row order is not kept.

Column: brainsci-12-01022.nxml--Gene_Name
Caption: (Figure 2), including NEBL, CHSY3, STMN2, MARCKS, VIM, FGD4, EPB41L2, PLEKHG1, PTPRZ1, and PPP1R14A (**Table 2**)  DEGs/DEPs in AD. Endo: endothelial cells; Ex: excitatory neurons. The “down” represents a down-regulation of this gene expression in AD individuals compared to controls. The “up” represents a up-regulation of this gene expression in AD individuals compared to controlsVIMFGD4EPB41L2PLEKHG1PTPRZ1PPP1R14ASTMN2MARCKSCHSY3NEBL
Genes (10): CHSY3, EPB41L2, FGD4, MARCKS, NEBL, PLEKHG1, PPP1R14A, PTPRZ1, STMN2, VIM
